Paper: PMC9352648
Source: Rummagene, which extracts columns of genes from supplementary tables. Genes are given as human symbols even where the study used another organism, and not in the table's order.

Column: main.nxml--Gene
Caption: men (77%) and 3 women (23%), aged between 23 and 72 years, were recruited (**Table 1**)  Clinical and genetic characteristics of Thai cases with SUD within 7 d of COVID-19 vaccinationsSCN5ASCN10ASCN3BMYBPC3SLC22A5TTNDNMT3A
Genes (7): TTN SLC22A5 DNMT3A SCN3B SCN10A MYBPC3 SCN5A
